Paper: PMC7147957
Gene lists read by software from the paper's tables and supplementary files (Rummagene). Names were converted to human gene symbols, whatever the organism studied; row order is not kept.

Column: v1.xml-Table_1-Gene_Symbol
Genes (6): AREG, BMP2, EREG, HGF, IGF1, PGF

Column: v1.xml-Table_2-Gene_Symbol
Genes (9): ACTG2, FGFR2, FGFR4, FLT1, FOXO1, PGF, PIK3R2, PLCG2, VCL
